Gene lists read by software from the paper's tables and supplementary files (Rummagene). Names were converted to human gene symbols, whatever the organism studied; row order is not kept.

Genes (6): CACNA1G, CACNA1H, CACNA1I, CHRNA2, HCN1, KCNT1
Column: v1.xml-Table_2-Gene_Complex

Paper: PMC13605621
